Gene lists read by software from the paper's tables and supplementary files (Rummagene). Names were converted to human gene symbols, whatever the organism studied; row order is not kept.

Genes (20): GIP GSTA2 ITM2B KCNIP4 KLHDC8A KPNA3 LAP3 LCORL LDB2 PHF11 QDPR RAD51B RCBTB1 SLIT2 SORCS3 TMEM14A TNC TOB2 TPRA1 ZC3H7B
Column: mmc2.xlsx-Table_S3-Unnamed_3

Paper: PMC11761894
